Paper: PMC11109272
Gene lists read by software from the paper's tables and supplementary files (Rummagene). Names were converted to human gene symbols, whatever the organism studied; row order is not kept.

Column: 41598_2024_62478_MOESM2_ESM.docx-0-Primers
Genes (16): ANO1, ANO10, ANO8, CBL, CDH1, CFTR, CTSK, EGFR, EZR, GAPDH, KIT, MMP9, NFATC1, OSCAR, PLCG1, TRPV1
